Paper: PMC8983049
Source: Rummagene, which extracts columns of genes from supplementary tables. Genes are given as human symbols even where the study used another organism, and not in the table's order.

Column: elife-73982-fig3-data2.xlsx-Significance_0_05-Gene_Name
Caption: Mass spectrometry analysis results table
Genes (244): ITGA6, ITGB8, COMT, CAVIN2, PPL, PROM2, CD9, SYNE2, CAVIN1, SNX5, UBAP1, TPBG, SMPDL3B, CNNM2, KRT2, FAT2, EPHB3, NEO1, CHUK, COL17A1, PXN, CSTA, SRPK1, ANPEP, ABI1, ATXN10, CSNK2A2, MFGE8, SLC67A1, SVIL, TNFRSF8, DAG1, VDAC1, VAPB, ITGB6, ATP2A2, STIM1, TNFRSF10B, RPS3, RAB7A, ERAP1, FARP1, NDC1, TACC2, SLITRK6, PALLD, KCTD12, SH3KBP1, RAPGEF6, RTN4R, WASF2, SEMA4D, BAG4, SCAMP1, PKP3, DSG3, DSC2, STAU1, RIGI, RAB9A, ALPP, PTPRG, RACK1, CHD1L, ICAM1, SLC29A1, HLA-A, RAB8A, APP, PTK7, TACSTD2, VIM, BST2, TMC4, MPP7, TRPM4, PCDHGB5, AXL, CUL3, ADAM8, SLC19A1, HSPA2, ADGRE2, ADAM10, SLC31A1, CLNS1A, RAB31, ITM2B, SNX9, IFIT5, TMX3, TGFBI, PHB2, SPTBN1, ANXA7, HSPB1, PLXNB3, TSPAN14, RAB3B, FLNB, SLC39A10, RTN4RL1, NECTIN4, GPC2, SLC38A5, DSC3, ST14, CA12, HSP90AB1, SNAP23, NAMPT, SPINT1, KIF21A, PVR, ITGA3, PLAU, ITGAV, ARHGAP21, BAG3, ATP2B4, CLCA2, BRPF1, INO80, ANTXR2, FN1, GJA1, ERLIN2, FZD6, FHL1, SLC6A15, PTK2, EPS8L2, RAB13, PARP14, YWHAH, FLRT2, UNC5B, CXADR, BCAM, DSP, SDC1, TLR2, AIFM2, PKP1, PPP2CA, ATAD3B, JAG1, MAGT1, GRB10, HLA-B, SAMHD1, PCDH1, ENO1, TGM1, JUP, ROBO1, PHKB, IGF2R, HSPA5, SLC2A1, ALCAM, STAT3, HLA-C, NFX1, CALD1, MX1, TNIK, CDC42BPB, BAIAP2, PTPRS, EPB41L5, CDCP1, CTSB, PICK1, ARHGEF2, TAOK3, BMPR2, NCSTN, GPC1, PTPRF, SIPA1L3, MYH9, NT5E, ITGB4, PKN1, CAMK2D, NPC1, TENM3, VPS37B, FLRT3, ITGB5, PSAP, PTPN13, KRT10, KANK1, EPHB2, ITGA2, ACTN1, HLA-F, KRT5, CSPG4, DNAJC13, MSLN, CDH13, PDIA6, CDH1, C1orf116, UBQLN1, PTPRZ1, CARMIL1, MCAM, CCT3, SLC3A2, PRKCD, KRT19, CTNND1, CPNE3, PRSS21, CNNM4, PPP3CA, CDH2, RAB14, RAB2B, ERBB3, SLC7A5, PKP2, SPART, SDC4, S100A16, NIBAN1, ARF4, PLXNA1, MARVELD2, CD44, KTN1, DST, EEF2, EXOC6, DNAJC9, LNPEP, PDCD6IP, IFITM3, B2M, SCARB1

Column: elife-73982-fig5-data2.xlsx-Significance_0_05-Gene_Name
Caption: in Prism. For the supplementary heatmap output, total area normalized LFQ data found in **Figure 5—source data 2**  Mass spectrometry analysis results table
Genes (540): NUP35, DAAM1, PKN2, EFNB2, VDAC1, IFIT5, ITGB8, HSPA8, SDC1, PICK1, IL1RAP, IGF1R, ATP2B4, PHB2, PPP2R1A, CLIC4, SAMHD1, ATP11A, ACSL3, F11R, LRRFIP1, CSNK2A2, HSD17B10, TRPM7, PTPN6, SCARB2, CTTN, ARAP3, PPP3CA, HSP90B1, PPP1R12A, HM13, HIP1, SLC38A1, MAPKAP1, MAPRE1, PCDH1, ANXA1, KIF20A, DAB2IP, DBN1, DTNB, RAB18, KARS1, RHOT2, FHL1, TGM3, ARF1, AFAP1L2, EPPK1, SLC1A5, CORO1C, ATAD3B, RANBP9, NDE1, ATP6V0A1, CDH1, RRP12, MARCKS, ARF3, NAMPT, RAB3GAP2, COL17A1, JUP, LGALS3, CSTA, TLN1, RAB35, RCC2, STOM, HYCC1, KIF21A, RAB38, C1QBP, COPB1, MAP7, FKBP1A, PTPRK, ADGRA3, SERBP1, SELENOS, HSPG2, PKP2, RIC8A, PARVA, MST1R, SDCBP, RAB9A, PCYT1A, FLG2, RIPK1, CDC42, MAEA, GPC1, ACP1, PKP3, KRT2, COG3, ATRN, SLC75A1, SERPINB12, MSLN, PTK2B, SLC12A7, SLC6A9, PROM2, PPP1R9B, CHUK, PIK3C2A, ATP6V0D1, EFNB1, DSG1, P4HB, ARHGEF4, SDE2, CC2D1A, PDPK1, YWHAH, CD44, ANXA4, PTPN3, SLC29A1, LMO7, SLC25A11, TF, EHBP1, OSBPL3, EPHA1, NDC1, ATP5F1A, PCDHGB5, CDH3, LLGL1, DGKA, SLC7A1, SH3BP4, LRRC8E, PTK2, SEPTIN2, INO80, CYB5R1, SUMO1, FLNB, LRP8, NEO1, MSN, TMC7, PTPN2, ERBB2, CAPN1, SEMA7A, STXBP3, RAB2B, DCBLD2, SNAP23, C1orf116, CHD8, VPS28, MIGA1, DIAPH1, PAK2, CSNK1D, VASP, SLC25A4, MGST1, AHNAK2, BAIAP2L1, VASN, PRRC2A, VCL, AP2M1, KRT1, MET, UBR4, SERPINE2, WDR1, SLC12A4, PVR, GRB7, MYO1B, CBL, TSG101, CNNM1, PKP1, ARRDC1, MTFR1, CD46, LRP1, AZGP1, PDIA6, FRMD6, EXOC3, AKAP11, AP2B1, NIBAN2, RAP2B, CBLC, HDAC3, TBCD, PLD2, ARID1B, IFNGR1, EWSR1, LRRC8B, GNAI3, SLC25A5, KTN1, RDX, ANK3, PRKAA1, RIF1, ULBP2, STAU1, PICALM, GNAI2, DBNL, SRGAP2, HSPA1A, SNX9, LRBA, ACTN1, MFGE8, SIPA1L3, PTK7, BRPF1, ACLY, PTPRS, RTN3, GNG12, HIP1R, GNAI1, MAPK1, NECTIN2, BSG, NUBPL, RAB25, LMAN2, CD109, ATP2A2, MPP7, SLC38A2, SPG11, PON2, ARHGEF2, KIRREL1, MCC, RIN1, EXOC6, SEMA3C, DCTN3, SURF4, UTP20, INSR, LYN, ANKRD13A, PLS3, BCAP31, SPART, S100A16, ESYT1, ERAP1, LRRC8D, PDCD6IP, RRP8, ANKRD27, HSPA1B, FMR1, CAMK2D, DST, HSPA5, EIF5, PLXNA1, ARL8A, SACM1L, SNTB2, CTNNA1, DSC2, FLG, SYMPK, VEZT, DVL2, TRAF7, RHEB, EPHB2, ADAM10, CIZ1, LLGL2, HSPB1, CD9, HSPD1, GOPC, CDSN, FN1, NUMB, VAV2, ASPH, MAP2K1, APC, PPIP5K1, KCMF1, NSF, HSPA2, CORO1B, PCDHGC3, TRAF4, PALS1, BMPR2, ACTL6A, PKP4, KRT8, TM9SF2, DEGS1, POLE, UTRN, TAOK3, DSC1, CPD, CAVIN2, KNTC1, CPM, NDUFS7, ADAP1, ESYT2, PCYOX1, EXOC4, STX4, RTN4, VPS37B, ST14, APLP2, AGRN, ANXA8, OGT, USP8, L1CAM, MYH9, STIM1, PTPN13, LAMP1, RPS3, EMB, ARHGEF5, ARF4, SERPINA12, ABCC1, STRN, PODXL, PDLIM4, ATP1A1, RNF31, PRKAR2A, SMPD4, XPC, PNN, MISP, ERBIN, HNRNPF, EEF1A1, DSG2, TFRC, SNX5, ERC1, RAB3D, AHNAK, ITPK1, LPP, HERC2, ITPR2, CALR, ADAM17, NHERF1, PHLDB2, SYNE2, STK39, SLC6A8, PIGU, ATAD1, GPC2, CD82, RAF1, CDCP1, EXOC8, SMPDL3B, STOML2, CSDE1, CCT3, PRC1, OAS3, TES, MRPS27, BICD2, MAP2K2, SYK, APP, RASA1, FLNA, TSPAN14, PKN1, JAG1, CKAP5, NUMA1, VAPA, NECTIN4, LDLR, PALLD, BAG3, ANXA2, ILK, ABCA12, RAPGEF6, ARL2, MAGT1, EHD2, SRC, STX17, CAT, FABP5, RAB6A, CD70, EXOC7, ITIH4, FZD6, KCTD12, ARF5, AP2A1, RAB29, ADAM15, PMS2, DDX3X, RAB7A, AJUBA, CAVIN1, LZTS2, SUCLG1, OSBP, PRKD2, PPP3R1, ARPC2, PLXNB2, VAPB, RAB22A, TRIP6, KRT10, ERLIN2, RACK1, RPSA, PPP6R3, CTNNB1, SLC31A1, CAVIN3, CTNNAL1, PFKM, MAP1B, EZR, LIMA1, GPAM, PHB1, FAM120A, IRS2, ATP6V1H, PROCR, MRPL44, DNM2, IVL, SLC27A4, RAPH1, DYNLL1, HMMR, AFDN, HRNR, MAP4, CSNK2A1, PTPRF, FERMT1, DAG1, TMC6, GSDMA, EGFR, NPC1, TJP2, DENND4C, ADD3, RAB10, GNB1, GNAS, CARMIL1, ATP5F1B, MARVELD2, SCFD2, CUL1, LRRC8A, DLG1, TPBG, FASN, EHD1, NEU3, ARHGEF28, CDC42BPB, NDRG1, CSNK2B, CHMP4B, ITCH, BCAM, ALCAM, SPINT1, SLC33A1, ATP11C, NOTCH2, S100A6, TGFBR1, ACVR1, CNNM4, S100A8, NELFE, IGSF8, SPTBN1, SLC25A13, MLEC, SLC25A3, CTNND1, DDOST, HSP90AB1, EXOC1, NMT1, RAB5B, PLEC, EPHA2, PRNP, HMOX2, PDS5A, NECTIN1, CANX, MTMR1, CKAP4, ATP2B1, ERBB3, SORL1, EPRS1, EIF2B1, CPNE3

Column: elife-73982-fig4-data3.xlsx-Significance_0_05-Gene_Name
Caption: Mass spectrometry analysis results table
Genes (101): PANX1, IDE, CA2, CDH13, IVL, CNTN1, YWHAH, PCYOX1, HSPG2, IGL, CAP1, SERPINE1, EVPL, ADAM15, MST1R, NME1, HERC2, SLC39A14, SLC30A1, THBS1, ATP2B1, ATP6AP2, IGLL5, CDSN, TNFRSF10B, ANXA7, ADIPOR1, ACTN1, HSPD1, CD44, SLC20A2, AHNAK, RDX, CLIC1, CLTC, CDC42, HSP90AB1, CLTA, ADAM17, ANXA1, TRPM4, FLG2, XRCC5, KRT2, PKP3, EZR, RAB3D, CAV2, VCL, CA12, TGM1, ATP1A3, KARS1, HSPB1, BAG3, ACLY, SERPINE2, SCARB2, ABCC4, EPCAM, SLC38A5, F11R, ADGRE2, HNRNPF, SLC6A15, NMT1, EWSR1, SERPINB10, VIM, SFRP1, BST2, CNP, MFGE8, RHOU, ANTXR1, PKP1, HSPA8, PDCD6IP, DAG1, TMED10, JUP, RALB, EPS8L2, LAMP1, FN1, ADGRE5, NT5E, IFITM3, FLNB, CFL1, AGRN, CLTB, FASN, FLVCR1, HLA-B, SLC26A6, CPNE3, LY6D, ANPEP, DNM2, TENM3

Column: elife-73982-fig4-data4.xlsx-Sheet1-Myc_EV_vs_Control_EV
Caption: All significantly upregulated SURFY and secreted proteins (>1.5-fold) are listed with corresponding fold-change quantification (**Figure 4—source data 4**)  List of proteins comparing enriched targets (>1.5-fold) in Myc EVs versus Control EVs
Genes (12): IFITM3, LAMP1, HLA-B, ANXA1, MFGE8, CLIC1, LY6D, IDE, KRT2, BST2, TMED10, CDSN

Column: elife-73982-fig4-data4.xlsx-Sheet1-Unnamed_2
Genes (36): THBS1, SLC38A5, ANTXR1, DAG1, ATP1A3, SERPINE1, ANXA7, ATP2B1, ADAM17, MST1R, CDH13, CNTN1, ABCC4, SLC39A14, HSPG2, KARS1, F11R, FN1, SLC20A2, SLC26A6, FLVCR1, CA12, TENM3, SLC6A15, VIM, SLC30A1, NT5E, EPCAM, SFRP1, CD44, ADAM15, TNFRSF10B, AGRN, PANX1, SERPINE2, ANPEP

Column: elife-73982-fig5-data3.xlsx-Sheet1-Control_EV_vs_Control_Cell
Caption: significantly (p<0.05) upregulated SURFY and secreted proteins (>2-fold) are listed with corresponding fold-change quantification (**Figure 5—source data 3**)  List of proteins comparing enriched targets (>2-fold) in Control EVs versus Control cells and Myc EVs versus Myc cells
Genes (32): TSPAN14, TF, SLC1A5, MFGE8, DSG1, IGSF8, CD70, CD9, DSC1, AZGP1, TM9SF2, SLC29A1, ATP2B4, TMC7, GNAS, CD82, SERPINA12, FN1, AGRN, SCARB2, DSC2, PROM2, ITIH4, S100A8, NPC1, SLC38A1, BSG, ANXA2, PRNP, HSPG2, ABCC1, CDSN

Column: elife-73982-fig5-data3.xlsx-Sheet1-Unnamed_2
Genes (75): PLXNB2, CNNM4, CDH1, GPC1, TFRC, ADAM15, PODXL, CDH3, MSLN, NOTCH2, ACVR1, LRP8, PVR, EFNB1, BCAM, MET, SMPDL3B, ABCA12, TPBG, C1QBP, CD44, EFNB2, EMB, SEMA7A, PCDHGB5, DCBLD2, VASN, L1CAM, PLXNA1, PCDHGC3, IL1RAP, APP, PCDH1, DAG1, DSG2, LGALS3, PTPRK, CD46, STIM1, IFNGR1, EGFR, ULBP2, SEMA3C, ATRN, SPINT1, INSR, LRP1, CD109, HM13, COL17A1, MST1R, IGF1R, PTPRS, ERBB2, NEO1, EPHA2, PTK7, ERBB3, ITGB8, SLC33A1, APLP2, SORL1, LDLR, F11R, NAMPT, PROCR, EPHB2, ADAM17, ALCAM, PTPRF, GPC2, SLC12A7, SLC12A4, FZD6, BMPR2

Column: elife-73982-fig5-data3.xlsx-Sheet1-Myc_EV_vs_Myc_Cell
Genes (40): SLC29A1, ADAM10, ATP1A1, TMC7, IGSF8, CD9, SLC6A8, LAMP1, AZGP1, SLC1A5, SERPINA12, DSG1, CD70, MFGE8, AGRN, PRNP, SLC38A2, CPM, ABCC1, SERPINE2, S100A8, TSPAN14, BSG, SDC1, TM9SF2, NPC1, DSC1, DSC2, CD82, SLC7A1, SLC38A1, FN1, CPD, ITIH4, PROM2, ANXA2, ATP2B4, HSPG2, GNAS, TF

Column: elife-73982-fig5-data3.xlsx-Sheet1-Unnamed_7
Genes (66): ALCAM, LGALS3, CDCP1, SEMA3C, FZD6, L1CAM, BMPR2, CD44, MET, PLXNA1, SLC12A7, DCBLD2, SLC31A1, CDH3, F11R, IL1RAP, SLC12A4, SPINT1, SEMA7A, PROCR, ERBB2, PODXL, JAG1, APLP2, PTPRF, GPC2, STIM1, TFRC, PTPRK, NEO1, CDH1, COL17A1, ABCA12, IFNGR1, SORL1, EFNB2, CD109, ATRN, DAG1, EFNB1, ACVR1, VASN, PLXNB2, TGFBR1, PCDH1, C1QBP, CD46, EGFR, EPHB2, LDLR, MST1R, ITGB8, TPBG, SLC33A1, BCAM, EMB, GPC1, EPHA2, ULBP2, PCDHGC3, NAMPT, LRP1, INSR, IGF1R, MSLN, NOTCH2

Column: elife-73982-fig3-data3.xlsx-Sheet1-Myc_Cell_vs_Control_Cell
Caption: significantly (p<0.05) upregulated SURFY and secreted proteins (>2-fold) are listed with corresponding fold-change quantification (**Figure 3—source data 3**)  List of proteins comparing enriched targets (>2-fold) in Myc cells versus Control cells
Genes (42): STIM1, TSPAN14, CD9, EPHB3, UNC5B, HLA-A, ADAM10, SDC4, HLA-B, PROM2, PCDHGB5, NCSTN, MSLN, IFITM3, ITGA6, SDC1, B2M, DSC2, FAT2, DSG3, SEMA4D, BCAM, APP, PCDH1, CNNM2, PSAP, PTPRS, NEO1, TMC4, BST2, IGF2R, TGM1, HLA-F, DSC3, PLXNB3, SMPDL3B, ITGB4, ALPP, MFGE8, TGFBI, ATP2B4, LNPEP

Column: elife-73982-fig3-data3.xlsx-Sheet1-Unnamed_2
Genes (36): TNFRSF8, JAG1, ANPEP, NT5E, CSPG4, ITGA2, SLC38A5, HLA-C, GJA1, FN1, ICAM1, SLC19A1, CTSB, FLRT3, NAMPT, TENM3, ALCAM, SCARB1, SLC29A1, CDH2, PRSS21, RTN4R, FLRT2, TMX3, ROBO1, SLC6A15, VIM, ANTXR2, TLR2, RTN4RL1, SLC31A1, SLITRK6, MCAM, PTPRG, CDH13, CA12

Column: elife-73982-fig4-data2.xlsx-Raw_Values-Fasta
Caption: Whole EV mass spectrometry analysis results table
Genes (774): AP1M2, ATRN, ACTB, SNX12, UBE2N, BID, IGSF3, ROBO1, YKT6, IGF1R, ADH5, THOP1, PER3, PYGB, PNPO, OXSR1, DAG1, MINK1, GNAQ, BASP1, STK24, LY75, PHB2, MARK2, TMEM67, CNPY2, NME1, ENPP4, GNA12, PEF1, PSENEN, RAB4A, CHMP6, HEBP2, PCDH1, SNRPD1, CD109, APOC1, PCBP1, RHOD, GPRC5A, CCPG1, STX7, CALR, PLEC, ALCAM, DLG1, DPY30, UBL3, BDH2, CD81, PLCB3, ANO6, RAB1A, PLD3, RAB1B, EMB, SLC44A2, F11R, CRKL, PSMD3, WWP2, SMAGP, TMA7, TENM3, KCNN4, BAG3, GIPC1, MCAM, EFHD2, PRMT1, PKP3, CBR1, EPHB2, GLRX3, ST14, RAB31, CSE1L, PPP2R1A, GGCT, MET, ANXA7, NUMB, FN1, OCLN, NT5C3A, CAV1, VAMP7, TLR2, CAND1, PTPRG, SERPINB2, CCM2, TIMP3, VDAC1, PIN4, SLC30A1, FARP1, WBP2, VBP1, DNM2, PGM1, UBTD1, PAK2, RHOC, SLC31A1, FLRT3, EHD4, ANXA8, RAB35, ALDOC, ADK, EPHA2, GLMP, EIF1, C1QBP, NEU2, ENAH, TTYH3, TPP2, C12orf57, PDXK, GPM6A, TPBG, MVP, CYB5B, STUB1, LMAN2, BTAF1, VPS4B, RAB14, CSRP1, MEAK7, GPA33, RAN, PPP1R3A, LPAR1, PTK7, IMPA1, PABPC1, GMFB, PDCD6, GPC1, CAPG, PSMD2, CRIM1, EIF3E, HNRNPK, CAV2, STX2, PGAM4, RAB21, UCHL3, FLRT2, IKBKG, VASP, EEF1G, PPIL3, CDSN, EFR3A, FOLH1, SBNO2, ABCC4, FZD6, SRPX, UMAD1, RALA, LZIC, PYGL, GSTO1, SSBP1, PALM2AKAP2, TKT, PRSS8, CLIC1, ATOX1, TAOK1, PSME2, EMP3, MOB1A, STX6, TFRC, MYOF, RAB34, EIF3I, RAB3D, NUDT5, GNAI2, NRP2, TRPM4, CHMP3, PAFAH1B1, ACAA1, EIF3L, APH1A, CMIP, STON2, MYO1D, EPHB3, LAMA5, SNX33, PHPT1, DSG1, MTPN, TJP2, TGM1, LMBRD1, TPM4, BST2, ERBIN, NPC2, CDCA3, FARP2, EIF3H, VAMP2, LIMS1, PARK7, MIF, ACSL4, NPM1, EEF1D, TANC1, OSTF1, CD59, SET, DIP2B, PFDN6, PANX1, NINJ1, XRCC6, CNBP, GIPC2, ICAM1, CRK, GNA13, PLS3, PRDX2, ARF5, EPN2, CSNK2B, FUS, MCTS1, PHB1, ENPP6, UBE2M, TMBIM1, LAMP1, CPNE8, CD82, LDLR, TSN, EPN1, SVIP, EHD1, PPIA, PGM2, SNX2, EFNB1, PCBP2, RHEB, STAM, STIP1, NAMPT, SIRPA, TPM1, ACTN4, RAC2, C1orf116, ARPC2, HLA-C, PRDX1, ERVMER34-1, FDPS, KIF23, SPAST, PARVA, ASNS, ACY1, EDF1, CTSA, PDIA3, HNRNPD, ABCD2, LRRC1, ADAM9, CD9, MYO1B, PARD3, RBBP7, NUCB1, STX12, VAMP3, GNAO1, HPRT1, APEH, PFDN5, ACTG1, TF, H2AZ2, OTUB1, NPC1, FSCN1, UCHL1, AP2M1, AP2S1, CHMP5, UBE2K, PTGFRN, VPS25, SFXN1, THY1, TPD52, KLRG2, SCG2, EPCAM, TMC6, PLEK2, GNAS, PTPA, RRAS2, WWP1, RAB6A, EPB41, ARPC4, SNX18, P4HB, GNA11, RALB, RAB9A, CDC37, LMNB1, CLMP, KPNB1, HSPA9, PI4KA, RTN4, TNIK, ARF6, ITM2C, SGTA, PPIB, LDHA, PSME1, RAP2C, ENSA, G3BP1, ARL3, HLA-A, FLNA, GPR39, NCS1, TNPO1, PRSS3, BPNT1, PPIE, DSC1, ACTN1, ADRB2, DBNL, PGAP6, RAB23, RRAS, DPP4, EHD2, PCNA, TRAF3, PLPP2, SAA1, OLA1, SAR1B, VPS4A, MICB, CDCP1, FLOT2, ALDH2, RGS12, TPD52L1, GNAI1, RAC1, KDF1, PKP1, PSMD8, QDPR, MYADM, CPT2, STOM, GPX4, CD34, PSMD5, AP2A2, PSMD1, TMED2, HYOU1, IL18, SDC1, DCD, PRRC1, RAB25, GLTP, CPNE3, SNX9, SBDS, STX4, MYH9, CD44, CIB1, GGH, VAT1, BLMH, PERP, SNF8, SLK, XRCC5, LAD1, TOMM34, AREG, STK26, ABI1, PLCD1, IGSF8, CNTN1, ANXA1, IPO7, STMN2, ARPC3, CREG1, FUBP1, UBA1, DUT, CDK1, MMP15, RAB3A, MPP7, GOLM1, LDHB, LSR, HINT1, PROM2, MITD1, EEF2, PFDN4, VTA1, SUMO4, WDR48, JAK1, MPZL1, CLIC4, LAMC1, CHP1, SLC31A2, SPART, PLS1, RAB10, CD151, DENR, PVR, MYLK, ABCE1, PA2G4, SF3B3, BRK1, PTGR1, EPS15, RAP2B, GRIK4, RSU1, RAB5B, GLIPR2, HLA-B, TXNRD1, RAB12, IDI1, LAMB1, AUTS2, SPAG1, JAG1, DDX5, MFGE8, RHOA, PGK1, BTF3, LY6D, CNDP2, PHGDH, FXYD3, CAB39, NYAP2, RAB6C, ADIRF, BAG2, HBB, PFDN2, EHBP1, ANXA5, VPS29, PKP2, PRDX5, NME2, G6PD, DDAH1, IGSF1, PGAM1, MYO10, PPP1CB, LMNA, PRDX6, APOC3, FABP5, ARL8B, PSMD4, TTYH2, ANXA3, AZGP1, RAB3C, LASP1, ACLY, DPP3, HSBP1, RTN3, NUTF2, PDIA4, COPS8, TBCA, PBDC1, EIF3C, IGF2R, PTPRA, S100P, ATP6V0A1, LIN7C, CCT6A, STRAP, CLINT1, EFNB2, TPD52L2, AP2B1, MST1R, TFG, SYT1, ARF1, TMED9, LSM3, GSDME, TWF1, HEYL, IPO5, GRB2, TPM3, RELL1, SLC1A4, CD2AP, EIF3B, TRAF2, PRDX4, CNNM4, SCN2A, SKP1, CROCC, DERPC, CAP1, NEDD8, CARM1, BLVRB, FLOT1, ARCN1, COTL1, STMN1, ITM2B, RASA1, HBZ, NACA, GNA15, FLNB, TMC7, ITCH, UEVLD, CALM3, NRP1, MTAP, LPAR2, C6orf58, CD63, DFFA, ARF4, TMED4, EEF1B2, MYO1E, GSTM2, LYN, RAB13, CDC42, BANF1, HSPB1, CRIP2, ARL15, ILK, EIF3F, RAB5A, PLIN3, WDR1, FKBP2, AHCY, CD47, TBCB, NASP, DDAH2, ACOT7, VPS35, PMM2, SLC49A4, RTCB, MEMO1, CD70, ANXA6, BROX, MT-CYB, FKBP4, CUTA, CLDN1, MYL6, LAMP2, COPS5, EIF3J, NUDC, UAP1, PLCD3, HGS, DSC3, CCN6, EIF3G, ECE1, AHSA1, VTI1B, HEBP1, TPT1, S100A6, EVA1A, SYT5, FMNL2, PROCR, HARS1, RAB18, AP2A1, RFTN1, MGRN1, LCN1, ELOC, MYO1C, CDV3, ARL4C, STX3, SYCP2, MPZL2, RPL14, DSG3, RHOG, NPTN, PEBP1, PTPRK, ERH, HEXB, CD55, RNF11, HNRNPU, SNRPD3, SYK, PTPRF, SCRIB, PIP, EPHB4, CD276, RAB5C, AIDA, CCNY, AGRN, TRIP10, RAP1A, UFM1, RNF13, VAMP8, CKS1B, RP2, ITIH4, VASN, NDRG3, EGR4, KRTCAP3, MBP, ALDOA, ERC2, DOCK9, TNIP1, RACK1, CPNE1, TMED7, SYNC, TIMP1, ISG15, NQO1, AGTRAP, HLA-F, BCAM, ATP6AP2, CNN2, GPM6B, ATP6V1F, STX10, CD58, RGS19, LIMA1, DCTN2, RAB8A, IST1, PFDN1, RAB2A, SDC4, BUB3, FRS2, CFB, RAP1B, RAB7A, MAPK3, WASF2, PTPRE, NIT2, NDRG1, TLN1, GNAI3, NEDD4, STK10, RHOF, SRC, SORBS3, ANXA11, TAOK3, FAS, CAPZB, ANXA4, BAG5, HEXA, DSG2, STAM2, MIEN1, PDCD5, RND3, EDNRA, RASA3, FKBP3, ANXA2, SLC44A1, ABR, GNPNAT1, CEP55, LAMC2, RGS20, RAP2A, PDIA6, GLOD4, VPS28, EGFR, PIN1, XPO1, NUP62, VDAC2, FAT1, AGFG1, PODXL, VPS36, CYRIB, GSTP1, VAPB, MMP14, PLP2, RAB8B
